Gene lists read by software from the paper's tables and supplementary files (Rummagene). Names were converted to human gene symbols, whatever the organism studied; row order is not kept.

Genes (13): CAMK2G, ITGA2, ITGA6, ITPR2, LAMB1, LAMB4, MARK1, PRKAA1, PTPN5, RPS6KA3, RPS6KA5, THBS4, VWF
Column: srep14256.nxml--Pathways
Caption: signaling pathway, the mTOR signaling pathway and the calcium signaling pathway (Fig. 3a and **Table 1**)  Candidate genes involved in hypoxia response showing selection in the eastern Himalayas great titsMARK signaling pathwayRPS6KA3PTPN5RPS6KA5PI3K-akt signaling pathwayLAMB4LAMB1ITGA6ITGA2PI3KCGPRKAA1THBS4VWFmTOR signaling pathwayCalcium signaling pathwayITPR2CAMK2GHIF-1 signaling pathwayMARK1VEGF signaling pathwayOther genes

Paper: PMC4585896
